Paper: PMC3398139
Gene lists read by software from the paper's tables and supplementary files (Rummagene). Names were converted to human gene symbols, whatever the organism studied; row order is not kept.

Column: v1.xml-TABLE_1-Unnamed_0
Genes (10): DAAM2 GLP1R KCNK17 KIF6 KCNK16 DNAH8 KCNK5 BTBD9 SAYSD1 GLO1

Column: v1.xml-TABLE_2-Gene
Genes (7): SAYSD1 GLP1R GLO1 KCNK5 DNAH8 KCNK17 KCNK16
